Gene lists read by software from the paper's tables and supplementary files (Rummagene). Names were converted to human gene symbols, whatever the organism studied; row order is not kept.

Genes (5): GAPDH, BCL2, MT-CO2, PLAC8, BAX
Column: VMS3-11-e70179.nxml-TABLE_1-Gene

Paper: PMC11955017
